Paper: PMC9113201
Source: Rummagene, which extracts columns of genes from supplementary tables. Genes are given as human symbols even where the study used another organism, and not in the table's order.

Column: Table_1.DOCX-0-Gene
Caption: sequence was amplified during qRT-PCR. The detail sequence of the primers is listed in **Supplementary Table 1**  Primer sequences for qRT-PCR  Click here for additional data file
Genes (7): BDH1, BDNF, GAPDH, HDAC1, HDAC2, HDAC3, SLC16A7
